Gene lists read by software from the paper's tables and supplementary files (Rummagene). Names were converted to human gene symbols, whatever the organism studied; row order is not kept.

Genes (11): HPRT1, MME, SLC45A3, SNAI2, MT2A, MYC, PAK1IP1, FKBP5, KLK2, SPDEF, ELL2
Column: cancers-12-00989.nxml--Gene_Symbol
Caption: in signaling targets downstream of Androgen receptor shows downregulation of several genes listed in **Table 2**  CYP3A5 inhibition downregulates AR (androgen receptor) downstream regulated genesSLC45A3FKBP5MYCMMEPAK1IP1ELL2KLK2HPRT1SPDEFMT2ASNAI2

Paper: PMC7226359
